Gene lists read by software from the paper's tables and supplementary files (Rummagene). Names were converted to human gene symbols, whatever the organism studied; row order is not kept.

Genes (19): CKAP4 CNOT12 DDX3X HNRNPUL2 KHSRP KRT1 KRT10 KRT2 KRT9 KTN1 MYH9 MYO1E PLEC PRRC2B RBM14 RRBP1 TNRC6B UPF1 VARS1
Column: BMRI2020-7804706.nxml--Gene_name
Caption: control IgG sample (Figure 5(a)). The top 20 putative specific interactors are listed in **Table 1**  The putative specific interactors of EEF1DMYH9KTN1PLECVARSRRBP1HEL113DDX3XKRT1KRT2CKAP4MYO1EUPF1TNKS1BP1KRT10TNRC6BHNRNPUL2KRT9RBM14PRRC2BKHSRP

Paper: PMC7533006
